Source: Rummagene, which extracts columns of genes from supplementary tables. Genes are given as human symbols even where the study used another organism, and not in the table's order.

Genes (5): CD44, ALDH1A1, PROM1, KIT, CD24
Column: ijms-22-05059.nxml--Protein_Names

Paper: PMC8151268
